Source: Rummagene, which extracts columns of genes from supplementary tables. Genes are given as human symbols even where the study used another organism, and not in the table's order.

Genes (7): GAA SFXN1 FBN2 TAT GGT1 GUCY2C DOCK11
Column: pone.0054466.pdf-0-Unnamed_5

Paper: PMC3554764
